Source: Rummagene, which extracts columns of genes from supplementary tables. Genes are given as human symbols even where the study used another organism, and not in the table's order.

Genes (8): BAG6, PPT2, CLIC1, PRB3, C6orf47, GPANK1, MSH5, WHR1
Column: 1746-6148-4-46.nxml--G-type
Caption: previously published. GirRV was most similar to a bovine G10 gene [Accession number GenBank: X5785**2**]  The origins of strains and their respective VP7 G-genotypes used to construct Figure 5G1G2G3G4G5G6G7G8G9G10G11G12G13G14G15

Paper: PMC2632637
